Paper: PMC13681393 (part 2 of 3)
Gene lists read by software from the paper's tables and supplementary files (Rummagene). Names were converted to human gene symbols, whatever the organism studied; row order is not kept.

Column: mmc5.xlsx-Shared_PSC_patterned_iNs-Unnamed_4
Genes (376): SCG3 CDK5R1 SCG5 SRSF2 USP14 GPATCH2L RPL23 BRD7 SLC39A6 TERF2IP ANP32A GABRB3 SAFB2 UQCRC2 CHD3 PIAS1 NDN NDRG4 HERPUD1 GLRX5 MIB1 YY1 SEZ6L2 SRP14 ITFG1 GABARAPL2 TXNL4A LSM7 SBK1 TRAPPC2L GCSH COA3 ATP6V0D1 STAT3 GLG1 NME2 MBP SNW1 PPP4R3A ANTKMT RPS17 DNMT1 PET100 SCAMP5 CMC2 ARL6IP1 ZFP90 MICOS13 RPS28 TRAPPC5 NAA38 LUC7L UBE2I MORF4L1 TAOK1 AHSA1 ATP5F1A AP2B1 SAFB TUBB4A RTF1 MINDY2 ATP5PD NOP10 PDIA3 RPLP1 GABARAP HACD3 RPS2 RPL23A YWHAE TIMP2 PLPPR3 GSPT1 PAFAH1B1 VAPA CBX1 SELENOS UBB GLOD4 EIF3G MAPRE2 EIF1 NUDT14 LONP2 RPAIN METTL26 SPAG7 WDR83OS ZNF770 ANKRD11 BLOC1S6 NSF NCOR1 DMXL2 ZNRF1 CENPX CTCF CHD9 ZC3H14 UBL5 TCF4 METTL9 DDX24 KLC1 RAB11B EIF3J DYNC1H1 DDX5 ERG28 KPNB1 RPL27 HMOX2 H3-3B PGP CIRBP C1QBP ILF3 RPL26 PSMD7 LRRC49 SNF8 PSMD11 HNRNPM PSMC1 RHOT1 CELF5 HERC1 SNRPD1 DYNLL2 WDR45B RPL13 NCBP3 TTC19 VAT1 SEC11C RSL24D1 RPS15A NARS1 NDUFB1 GALNT1 TMED10 DUT CRABP1 NPEPPS NPTN RIOK3 DICER1 CDC37 PDCD7 PSMB3 SRRM2 SYT4 NDUFAB1 FUS ZNF652 BMERB1 SYNRG UQCR11 USP22 SLIRP YPEL3 NAPG CFDP1 ARPP19 ATCAY SPAG9 BSG PRKAR1A CTXN1 OAZ2 ANKRD12 RAB11A EEF2 SNRNP25 NUFIP2 LDLR ACTG1 DCAF7 MIDN CELF4 HERC2 RCN2 MAP2K4 TXNL1 PKM TAF15 COPS3 PNMA1 NME1 PSMC5 TMOD2 NDUFB10 ARK2C ATP5F1D COX4I1 SUMO2 NDUFA11 ANAPC11 CKB RPL4 RAB5C UBE3A EPN2 EVL CDH2 MCRIP1 TMEM208 VKORC1 MEIS2 COA8 CDKN2D C18orf32 GNAO1 DNAJC7 GNB5 NOL4 TM2D3 RABEP1 EMC7 TRAPPC1 KRT10 CCPG1 VAMP2 MYL12B DCC FSD1 TCF25 BPTF RPS15 RPL17 PSMB6 NDUFV2 RPL38 COPS2 SEC14L1 MSI2 ARHGDIG USP7 MAP1LC3B LCMT1 CHD2 RNMT ZNHIT3 CDC42BPB GOLM2 PAPOLA LUC7L3 GTF2A2 SLTM KPNA2 THRA CTDNEP1 GPX4 NDUFS7 SEC11A HAGH PAM16 ATP5MC1 ATP6V0A1 HDGFL3 PPIB DCXR KATNBL1 MYO5A TNRC6A HCFC1R1 MARK3 CIAO2B PRPF8 COX5A TANC2 MAP1A SCAPER NDUFA7 CLTC SMG1 DNAJA2 KANSL1 TPGS2 OLFM2 TPM1 ZNF207 ZFHX3 CIB2 NGRN MAZ C14orf132 MAP2K2 CMIP RNASEK SAT2 ELAVL3 COPRS PSMA4 TUBB3 STUB1 ZFAND6 IFT20 MRPL27 MOAP1 IRF2BPL SMCHD1 ASXL3 TNRC6C MRPS34 RNPS1 GTF2F1 EIF5A MOSMO DYNC1LI2 PFN1 CALM1 WSB1 EIF5 ARIH1 MEF2A RBBP6 LEO1 FOS UBTF HSP90AA1 PIN1 GRB2 PITPNA SNRPA1 NAE1 MAPT EIF4A1 ALKBH7 SECISBP2L OAZ1 MAPK6 DDX42 NUTF2 JPT1 TMOD3 RPL36 SERF2 NT5C3B NEDD4L ATP5MJ VPS35 AP3D1 MYEF2 RPL19 GGNBP2 TIMM13 CHGA RAC3 ELOB RSL1D1 TSPAN3 TP53BP1 SMARCE1 EID1 SEMA6D SMARCA4 ABAT CENPV HSBP1 SPOP ONECUT2 GPATCH8 PSMD12 TUFM SNRPN VPS13C PHKB FAM171A2 LINGO1 ATP6V0C TLE5 GNAL SMAD2 MYH10

Column: mmc5.xlsx-Shared_PSC_patterned_iNs-Unnamed_5
Genes (370): HMGN1 TBCB PFDN4 CFAP298 MT-CO3 ATP6AP2 ZNF503 PHF20 BEX1 PTMA FTL SCAND1 ARFGAP3 PRMT1 PSMD1 GLO1 MAGEH1 TCEAL5 TOP1 DSTN GNAS BEX4 BEX3 C19orf53 ARPC2 ATP1A3 USP9X NDUFA3 XRN2 RTN1 GDI1 SNRPC CSNK1E ATP5PO ZMYND8 MAGED1 VSTM2L ATP9A MT-ND4L FXYD7 RBM39 RPL10 PAK3 YWHAH RBMX NDUFV3 RPL3 RPL10A ZNF580 EEF1A2 NDUFA6 FHL1 RPN2 PITPNB ZNF428 LAGE3 ACSL3 COPE BTBD3 RBM25 TOMM6 PSMC4 UBE2S ARHGEF9 RTF2 BRD4 UBA1 STAU1 TMEM35A KAT6B SOD1 PJA1 NDUFB11 TTC9B CHMP2A POLR2I PPA1 DCX PRDX2 CXADR UBA2 MTCH1 BEX2 ARL4C NDUFA13 RPS24 PRMT2 TMEM59L RBM3 RETREG2 RPL28 LSM14A TMSB4X CLIP3 ACSL4 PAFAH1B3 MIF KCNJ6 CHM HIF1A MT-CO2 COMMD7 SYP TCEAL3 COX6B1 SON PPP2R1A AP2S1 HMGB3 SEZ6L MCTS1 PRAF2 CCSER2 NONO RPS10 PCP4 RPL37A JUND DDX3X MT-ND5 SUMO3 IER2 UBE2L3 ANAPC16 POLR2F CHURC1 SRSF5 TMSB15A TCEAL9 REX1BD GET1 HSP90AB1 ATP5F1E CACNA1A HUWE1 ARHGAP35 TPM4 GPI CHCHD1 TMEM14A PAK5 EWSR1 PRXL2A RPS11 SUGP2 RPL36A SYT5 SLC25A6 ATP5PF NRIP1 SEPTIN6 TCEAL4 NOVA2 PLD3 POU2F2 SNRPD2 JUNB NAP1L2 SMARCA1 EPN1 DDX17 PIN4 SMIM26 FAM32A MRPL40 PGLS NAPA TMEM160 MORF4L2 TCEAL7 CDC5L CCDC167 SEPTIN3 RPL18 USP11 NR2F6 CHD6 SLC16A2 SELENOW SPAG16 RANBP1 MT-ATP8 ADRM1 SLC25A5 ATP6V1D YIPF3 BRWD1 ERGIC3 EIF3K MAGED2 UQCRFS1 APP PGK1 VDAC2 NAA20 ZCCHC12 NAP1L3 HM13 RPS19BP1 SSBP4 SMS NDUFA1 VTI1B IDS GDAP1L1 RCAN2 MRPL34 MT-CO1 ROMO1 SPECC1L CASK MNAT1 MRPS26 MEIS3 PSMA7 NBDY COX16 RLIM ARMCX3 PSAP PCNX4 NDUFB7 SNU13 YWHAB MT-CYB RAD23A NUDT3 SRSF3 FUT8 URI1 MACROH2A2 RAB3A ARG2 RPL13A ITSN1 PSMD8 PGRMC1 SMDT1 ERH FKBP1A L1CAM SNAP25 IDH3G KDELR1 SRPK1 CHGB RPL18A FOSB PTPRA DDT KCNMA1 TMEM147 RAB5IF FKBP8 AGAP1 SLC32A1 AP1S2 SUPT5H EIF2S2 UBE2V1 TUG1 PRPF6 TTC3 RBFOX2 NAPB PCBD1 PPP2R5E RPS9 ATF4 ADNP MAPK1 WNK3 DNER STMN3 INAFM1 RABAC1 AKAP8L PTOV1 TAF11 UBE2M RPS16 MT-ND4 SLC12A5 SSR4 SH3BGRL SNRNP70 UQCR10 MT-ND3 RPS4X ZMIZ1 TCEAL2 XRCC6 CALR TMEM230 DAAM1 SPINT2 DDRGK1 MAP1LC3A UBA52 RDH11 SNRPD3 TMX4 MT-ATP6 ATP6AP1 SCG2 LSM4 RPS21 CALM3 UPF3B TNRC6B BEX5 PTPRN PDCD5 ATXN10 RPS19 DTD1 DCAF5 NUCLEOLIN IGBP1 GHITM NEXMIF NOP56 DLGAP4 DHPS CSNK2A1 EPB41L1 MFF HTATSF1 PPDPF CCT8 TRIR FGF13 ST13 RPL39 PCDH11X COX7B APLP1 NSFL1C PCSK1N SNRPB2 PRKACA GIGYF2 EIF3L MICU1 NAA10 TSPYL2 CUL3 MRPS6 EIF1AX PKIG RPS5 RBX1 ZNF331 RRAGB MT-ND1 EBP TCEA2 XRCC5 PPP3CB SYAP1 VBP1 THOC2 ATRX BLCAP MT-ND2 ZNF91 DYNLRB1 RPL7L1 ETFB GADD45GIP1

Column: mmc7.xlsx-TABLE_S6-Table_S6_Gene-expression_changes_along_pseudotime_related_to_Figure_6
Genes (537): CNTN6 ADAM29 LRATD1 WDR17 OR8A1 HSPA1A SPICE1 GABRA2 DUSP6 PROX1 VCAN ARHGAP6 PCP4 AGBL4 PGAM2 PDZRN3 CFAP299 ZNF804A TNNI3K CASZ1 BRINP2 GALNT13 NBPF15 SCGN PRKACB PTN H4C3 EDA STAC FHIT FAM149A RND3 VGF GABRA1 EPHA6 SHISA6 MTUS2 SHD C22orf42 TCEAL6 PCDH11Y NAALAD2 CHRM3 CLEC11A PDE8B SIPA1L1 GABRB2 ZNF804B LHX5 MZT2B ASCC3 RFLNB CACNA2D1 GFRA1 NLGN4X PTCHD4 NXPH1 DPYD LRP1B GUCY1A2 PLXDC2 CCND2 ROBO1 VWA5B1 SAMD4A GULP1 RAB31 RGS8 PLEKHA7 IL17RD COPG2 RASGRP1 GHRH REEP3 VWC2L FBXL7 GLRA2 PCDHGA10 RGS16 TMEM62 ZNF568 LRRTM2 TRPS1 ETV6 TMOD1 SCML4 ADAMTS18 DISC1 EPHB6 GLIS3 ZNF44 NYNRIN ARC CDH8 TAC3 TTYH1 PCDH8 CFAP69 EMC10 HUNK PGAP1 MAF TMTC1 GPC3 SCN5A BRINP1 DUSP26 PDGFC ALDOC PCDH11X ST6GAL2 HBQ1 MEGF11 LHFPL3 CREB5 KAT2B ZNF883 ZNF423 ZNF439 CITED2 TOX HS3ST4 POU3F2 PTPRN2 KCNC2 SYNDIG1 SNX7 EGFR ANTXR2 VSTM2B DOCK5 GRID2 DOK5 FLRT3 NAB1 ACSS3 PTPRG ACSM6 PSMG3 GUCY1B1 FSIP2 MRPL28 RIT2 KIAA0319 WFDC2 KCND2 LRRC4B ZNF248 KITLG SKAP2 TBC1D5 DNAH6 IGSF1 CUL4B JMJD1C ANKRD9 JUN C8orf34 HMX1 LIN7A ITPRID2 LSAMP KCNN2 KCNN3 SPOCK2 TMEM196 ATF3 DAB1 MAGEL2 ZNF536 EPHA5 ROR1 FIGN LDB2 SUSD1 SLC24A1 GRB10 NYAP2 KIT IRX3 ISLR2 TM7SF2 ZNF699 GRIA2 INAFM1 PHGDH RGMA TLE3 PTCHD1 XDH PRKG2 MICU1 FAM81A CFAP44 HEBP2 SYNPR SEMA6D HS3ST1 CNTNAP5 MAML2 DYNC2H1 SOX11 BEND4 RARB PPP1R14C TAFA4 PCDHA12 GEM CEMIP2 MCF2 BCL11B IRX5 GRIN3A KCNT2 NFIA MED12L ZMAT4 ACOT12 CXCL14 PBX3 POTEF CA10 DLG1 BCAT1 ZNF300 ITGB8 HTR1E HCRTR2 SGSM1 PRCD RXRA POU2F2 NANS DUSP10 MINAR1 CHRM2 IL1RAPL2 EGLN3 WHRN EYS ADAM23 SNTG1 FXYD7 ZBTB16 SFRP1 PAX6 ARPP21 LZTS1 SYT6 EBF3 SEMA3C FRMD4B CEBPB MCU NR3C1 ZFP28 MCTP1 TRHDE ZEB2 SGCZ ARID5B BCHE TAFA1 SCN9A HS3ST5 TSHZ1 CSGALNACT1 CHDH DCDC1 HTRA1 CALB1 RGPD2 NR2F2 UNCX ITGAV CHRNA7 SORCS3 CEP112 CDH11 ZNF283 SHANK1 FGD6 NDUFA7 ALCAM PHACTR2 COL18A1 FUT9 MYLIP NR4A2 AK5 SUMF1 CFAP91 ZFPL1 EPCIP FOXO1 GREM2 EPHA4 IER5L GRIA4 KLHL1 CA8 MGAT5B SPOCK1 SPATA20 GALNT7 TMEM97 UNC13B COXFA4 ZFHX2 NCAPG2 MYC BACH1 NAB2 OPCML GABRA3 DSCAM RORB NTNG1 ANKRD44 TMEM132D PDE1A DDIT3 TNNI3 CYP7B1 RELN TXNIP DNAH9 ZFHX3 ZNF667 SLITRK3 PLCH1 UBASH3B SPOCK3 GREB1L KCNK10 CNTNAP4 RASGEF1B KCNG3 SOX5 SIDT1 CEP128 ADARB2 SERPINF1 SERPINE3 CDH12 ERICH3 CNTN4 GPR149 PCDH7 KLHL3 ZNF528 GRIK1 E2F3 CAPS2 RASGRP2 RELL2 ST3GAL1 SEC24D TRH SLC35F4 PTPRU ZCWPW2 SLC22A15 SPINK5 LMO3 PLCB1 SLIT2 CPTP DIPK2A LRRC9 ITGA6 LRMDA SNCA MDGA1 B3GALT1 SGK1 ANKDD1A INTU ARHGEF17 BNC2 KCTD16 PRADC1 ZNF69 SP9 NR2F1 RPH3A CCDC71L RHBDL3 TAFA5 DDIT4 PHF21B QTMAN COX7B NPHP1 ILDR2 TRIB1 STXBP4 TLE4 SSBP2 CALCRL HS6ST3 UNC5D MYO3A FSTL5 DPP6 RADX FOXP2 STPG2 ENOX2 TRIM4 GLRA3 KCTD6 SFMBT2 ZNF280D VSTM2A SYT9 ISL1 TIMM10 PCDHGB6 NOS1 ZBTB7C FGF11 ZNF471 UBE2E2 ZNF608 ADCY8 KRT18 DACH1 CD55 GPC5 LRRIQ1 GABRA4 SIMC1 MBNL2 MT-ND6 LRRC7 ARHGAP28 TUBA1C UBE2QL1 PACRG PTPRT TRANK1 CNR1 ADGRV1 FANCL ZC3H12C PTPRZ1 RNLS DLG2 SCRT2 CDH7 SORCS2 ST8SIA5 SMOC1 DGKK PLOD2 MXRA7 ZNF385B PLD5 KCNH8 NPR3 SPATA13 ANO2 CYGB RFX2 H1-4 DOK6 CHAC1 RGS9 LGALS3BP ADAMTS19 ELOVL5 ZNF438 NRSN1 IKZF2 ASIC4 TP53BP2 TAC1 FABP6 CSRNP1 L3MBTL4 KIAA1217 HCN1 AJAP1 CSRP2 TSPAN9 SRGAP1 IFI27L2 QPRT KCNH5 TTLL9 PLPPR1 KHDRBS2 CTNNAL1 WLS TLE2 LDLRAD3 PCDHB2 TMEM121 NNAT ADCY2 ZDBF2 SLITRK1 NEBL LRRN1 KIZ TMEM200C ARHGAP24 ZNF559 SFT2D2 CADPS2 PRAG1 MAB21L1 ADGRL2 HTR2C BHLHE22 GCNT2 SST FAT1 NTS CFAP210 CDH20 SERTAD1 RASSF8 SLCO1A2 SULF1 TRIM9 MDGA2 DOCK11 MEST SUGCT SNCG SEZ6L MIPOL1 CNTN3 FRMD3 IGF2BP3

Column: mmc10.xlsx-Cluster0-Table_S9_Gene_members_of_WGCNA_modules_identified_in_clusters_0_1_and_2_related_to_Figure_6
Genes (119): FGF13 NXPH1 ITGA9 ENO4 LGI2 PDE4B HSPA12A SLCO3A1 RAB3C UNC5D CRYBG1 EDIL3 PAK5 MDGA1 TUBA1C NFE2L2 STK32A SORBS1 MIA3 COCH TLE1 GRIK4 SOX5 IQCH BMI1 PLCB4 LMO4 MAN1C1 CLVS2 RAPGEF5 ANKRD6 DLX1 HIVEP1 DRD2 ZDHHC3 PRKCA CAMK4 ZNF385D BLCAP ARID1B GLCE FGD4 CSMD1 SLC8A1 MEGF11 PTCH1 FAT1 HECTD2 LRRN2 ENOX1 EBF3 GRIA3 GALNT18 RBMS3 GHRH ODF2L PAG1 LGR4 SIAH3 ATP2B1 NDST4 KTN1 AUTS2 C21orf91 LTBP1 OXR1 ABHD6 GDF11 SHTN1 ELMOD1 MAPK4 MTUS2 GUCY1A2 CDH8 MARCHF1 ZMIZ1 PIK3C2B CNTNAP5 GPR149 ISL1 LARGE1 HYCC1 RCOR1 PITPNC1 RBMS1 STK10 RGS16 RASAL2 SINHCAF ADAM23 UBE2E2 VOPP1 ELMO1 NRIP1 PELI2 PLPPR1 CDK17 LRFN5 ASIC2 DACH1 KAT6B BTBD3 PCGF5 TMEM65 GPR158 SYT6 CDH6 SOX1 DOCK4 PIP4K2A DLX2 IGF2BP3 PDE9A SETBP1 NRG2 FBXW11 KCNN2 NRCAM RPH3A

Column: mmc10.xlsx-Cluster0-Unnamed_1
Genes (282): STAT3 SEC61A1 TAF13 ATP6AP2 PCDHA10 AARS1 DHCR7 TLE4 SAR1B PSMA5 GPT2 SQLE NAV1 COPB2 ARHGEF10 PSMC2 CALN1 GFPT1 LARS1 ILK REEP3 CD81 SRPRA SURF4 JUN NUS1 TMED3 ALG3 PJA2 SLC7A1 TMED9 NPC1 FOXRED1 ELP5 CMSS1 GPR107 CLIC4 ZNF875 ZFPL1 AUP1 HMGCR YIPF2 TBC1D23 CLINT1 MTDH SEC24D ABI2 CLTC RPN2 SLC25A32 POLR3H RAB5A SLC3A2 TM9SF2 CREB3 GOLGA3 YIF1A PMM2 LTAP1 NOP53 SIRT2 ERG28 OSBP CALU GOLGB1 FUCA1 KIF1A CANX PCBP4 VPS51 INO80 NOP58 MAGEH1 SCAMP3 DCAF13 COPB1 CCDC171 PGP SEC23IP UAP1 IARS1 YARS1 SEC31A FASN ITM2C COG3 CYP51A1 ELP2 EIF2S3 ABAT HDLBP EBP XPOT ME1 DHCR24 HERPUD1 SUCO DDRGK1 CCDC186 F12 KALRN GNL3 FTSJ1 SC5D ALKBH5 TIMM10B SAFB2 GOLGA2 GOLGA4 EIF3E HSPA9 MVD SRA1 IMP4 TM9SF3 GPR173 ERGIC3 RBFOX3 WHR1 OPA3 ODF2 DDIT3 AKR1A1 USO1 SEC24A TMEM87A RAB6A NME7 SPTY2D1 GLO1 PDE3B MAP2 DYNC1H1 THRAP3 GNL2 MORF4L2 P4HB SLC35E1 TTLL11 PSMC4 GOLT1B TFG PRDX4 RAB30 ARF1 UFM1 SRP54 GOSR1 TMX2 SF3A3 GOSR2 HMX1 CYB561D2 FDPS TMED2 HM13 RRP12 COPA LDHA TMEM97 NOM1 ACBD3 SCD POLR3D TMCO1 ACVR2B SRPRB ARCN1 HMGCS1 ANKRD11 ADD2 PHGDH NANS VCP RNASEH2B ZCCHC7 SLC38A1 LPCAT1 DHDDS CEP70 RTCB RAB7A ETFDH NNAT EXT1 CELF5 DDX50 ARL1 MLEC SEC63 ZNF827 BLZF1 CLCN6 EIF4B EIF2AK3 SRGAP3 FAF2 YIPF3 BOD1L1 TMF1 MSMO1 LSS RNH1 PGM3 INPP5F FADS2 TOPBP1 XBP1 MACO1 RARS2 TCEAL5 GNAI3 DNAJC25 ELOVL5 CEBPZOS USPL1 DERL1 RASSF1 SARAF GOLM1 CARS1 RDH11 SELENOS ARF4 PIGH TMEM151A PRRC1 SCML1 SEC22B GTF2F2 GOLPH3 CFAP410 EPRS1 FADS1 GAK GOLGA5 IER3IP1 INSIG1 COG6 FGFBP3 NAPA ELOVL6 ATG101 SEC23A RB1 NPRL2 ACAT2 TMEM208 DNER CEBPG SND1 MTHFD2 SYT1 RNF145 UFD1 SCFD2 MON2 BSCL2 SEC16A TMEM167A STAM2 CCDC47 HS6ST1 YIPF5 COG5 NOLC1 TMEM41B ESCO1 NEU1 TTC3 DNAJC3 USP48 ALDH18A1 SEC13 RHOQ KDELR2 UBA2 RER1 COPG1 SLC39A7 SMIM14 EGR3

Column: mmc10.xlsx-Cluster0-Unnamed_2
Genes (232): AFDN GPC6 PHACTR1 KIF5A COL25A1 ST6GALNAC5 WSCD2 PKIB PDE4D LRRN3 LUZP2 SNTG1 NEO1 ELAPOR1 HDAC4 SHISA6 NCOR2 TRPM3 PCDH15 HECW2 LAPTM4B NCAM2 ROBO2 KCND3 HS3ST2 PLXNC1 HAP1 LRRTM3 RPRM ZEB2 INPP1 EPHB6 PCSK2 BCL2 NRP2 RYR2 B3GLCT HPCAL1 ENOX2 GPATCH2 LINGO2 CNTNAP4 GLCCI1 VIM LPP KLF3 STAMBPL1 LRRC3B EPHA4 MEST SAMD5 WHRN VAT1L CADM1 BTG1 SMAP2 PTPRM CSMD3 TIMP3 CDH23 PPP1R14C PELI1 SCN9A FNDC3B DOK6 GNAL NRXN1 MAP3K13 GSE1 RBP1 SASH1 SNRPN NEGR1 EPHA3 BTBD8 CHODL CHD7 SEZ6 DOCK10 RBFOX1 MCU RORB SYN3 PRKCE L3MBTL4 RTN4RL1 NRXN3 NOVA1 PCDH9 AKAP12 SYN2 SLC35F3 COTL1 BICD1 CDH11 BCL11B KCNIP1 MPP2 PLCXD3 DACT1 GAD1 HCN1 GRIA4 ADGRB2 TAC1 BUB3 HMX3 ZPBP MAP3K21 VWC2 MBP RNF157 ASIC1 SLC16A2 CHGA TEAD1 SMC2 SCD5 CDH12 ALCAM NSMAF BNC2 JAKMIP2 CPEB3 SREK1IP1 KCTD16 TCF4 CNKSR2 CDH2 ATP1A3 PBX1 SP3 NRP1 TMEM132A GALNT14 TMTC1 NETO2 DLG2 DIRAS2 SGCZ CNTLN SLC44A5 RSRC1 SERTAD4 SACS SPOCK3 SLC4A10 TOX3 KLHL29 NTNG1 RUNX1T1 GNAQ KCTD20 METRNL PTP4A2 SFMBT2 AATF KIAA1549L PDCD4 KLHL5 ZBTB7C DOCK5 SLC4A8 TOX2 EPC1 EPS15 UBE2QL1 CPEB2 SNCG ZFPM2 AFTPH PARP8 GALNT13 DCC BCAP29 CACNG4 TMEM62 EFNA5 IGFBPL1 GNB4 NECAB1 GRM7 CWC27 PKN2 CTNNA3 SULF2 AFF3 CHSY3 HACD1 TRIB2 CDH20 SLITRK5 CELF4 GRIN2B TOX ARHGAP28 GLS SERPINI1 KCNK12 OGA ATP8A2 ZNHIT6 TPM1 MAGI3 FUT9 NTM GAD2 DENND2A GRIA2 LRPAP1 EPHA7 SHISAL2B BCAR3 ZNF804A COPG2 ZBTB20 NHS SLC24A2 TRDMT1 SDK1 NAALAD2 SLC9A9 FOXO1 TMEM117 KCNK1 EEIG2 TEX2 PLEKHA1 MPPED2 CTH SEPTIN6 CNN3

Column: mmc10.xlsx-Cluster0-Unnamed_3
Genes (210): FOS SYP NEK1 C4orf33 ESYT2 APC RNF138 AFF4 CCNH ARFGEF3 USP12 TOB2 TSC22D2 IRS2 FN3K MIDN TMEM263 CCDC138 CLCN3 TSPAN18 JUND GEM SLC6A17 NARS2 EGR4 ATP1B3 GFRA1 GPCPD1 CFAP210 NPAS4 KCNQ3 WDR45B HNRNPU HIVEP2 CSNK1A1 TUNAR SCLT1 MLF1 SIK2 GNB5 NGLY1 KPNA2 FIGNL1 RALGAPA1 TPM4 IQSEC3 CPE PITPNA BIRC2 GPM6A DUSP1 BTAF1 SRRM4 RUBCN RAB11FIP1 SLC2A3 SMARCA2 CITED1 WDR44 UBE2H SYAP1 IER2 JMJD6 DGKK SKIL TRAK1 KLHL15 SLC32A1 CHD1 TP53BP1 ZNF571 EIF4A3 JOSD1 NAMPT RASGRF1 WIPF2 ARL5B PCDH17 TIPARP POC1B PCNX4 CDC42EP3 NUP58 GNAO1 ADAM10 ZBTB35 SLC7A5 NSUN6 NUMA1 CEP57 NFIL3 OLFM3 CRY1 IRF2BP2 C11orf96 ZMYM5 JARID2 LGI1 CACNB2 DNAJC27 SLC6A15 RNF19A PER1 NEURL1 MIDEAS GTF2B USP36 STK35 HMCES HOMER1 JUNB ZHX2 NR4A3 ZNF184 NAF1 RANBP2 ATF3 CIT CREM BICDL1 GABARAPL1 WDR37 LDLR EGR1 TCEAL9 JMY IRF2BPL RABGEF1 ZNF331 PAM MARCHF3 ISCA1 PNPLA8 RRM1 NELL2 HECA CAST CCNL1 LENG8 CCNT1 CAMK2A SDCBP REL CMIP PRMT9 NECAP1 ZNF141 TSPYL2 SLC35F4 RLF VPS37B FAM131A ZNF10 FAXC PPP1R15B SGIP1 CLK1 ARIH1 GNL1 ZFP30 CHGB SMC5 POLR1F SNAP25 PPP1CB UBL3 CLSTN3 FOXK2 PPP1R15A ZBTB1 BTG2 BCAS2 TRIM66 PTPRN ATP6V0A1 TPST1 TTC19 PDE10A ZDBF2 TMEM184C SPRED2 HDAC5 PGAP1 NR4A1 GRB10 FGFR1 PAK1 RFX2 YPEL5 GCH1 MAPRE2 PNMA8C SIK3 AHI1 MARCHF4 AGAP3 STXBP1 ETV3 GLA ZNF540 CTNNAL1 TOP2B CAMK2N1 FOSB SNX25 DNAJC6 ALG13 PDE4A NLGN4X MCL1

Column: mmc10.xlsx-Cluster0-Unnamed_4
Genes (63): MARCHF11 THSD7A TSHZ2 ZMAT4 ATP1B1 GPC5 SYBU SHB STX12 LZTS1 BCAT1 TRHDE ELAVL4 TRH FAIM2 SH3RF3 GRIK2 RHOBTB3 SYNJ1 SGCD SLCO5A1 TSPAN7 RERG PTPRE TP53I11 LHFPL3 MACROH2A2 ATP2B2 LYPD1 PTPRO HS6ST3 ZNF423 HS6ST2 PCDH11Y ELAPOR2 STMN4 FBXW7 NRIP3 SLIT3 PTPRT KCNC2 RGS7BP NLGN1 CRABP1 IGSF21 NKAIN3 XPR1 SYT11 LRTM1 KIF26B CACNA2D3 KIDINS220 ENTREP2 MLLT3 CSMD2 LRRN1 DMD ZNF385B RAB31 CDH4 CD24 MYRIP FBXL7

Column: mmc10.xlsx-Cluster0-Unnamed_5
Genes (87): TAFA2 CCSER1 PTPRR CYTH3 LDLRAD4 GRIK3 VSNL1 AGBL4 DLX6 MTUS1 DLGAP2 PRKD1 FJX1 FOSL2 EFR3B ADGRL3 GADD45G LIFR IRX3 CALD1 ZFHX3 BRINP1 MXRA7 SPOCK1 MMD2 SYT13 PBX3 TIAM1 FRAS1 ETV6 POU6F2 CAMK2D EPHA5 ADAMTSL1 CDH18 PRICKLE1 MSI2 FAT3 SCN3B ADCY2 PLD5 MDGA2 GPRIN3 INPP4B SH3GL2 ERBB4 STK32B CADPS GABRG3 GRIN3A VAV3 TMEFF2 B3GALNT2 NCAM1 LMO1 SDC2 PTPRG DTNB GFRA2 PRKACB SEMA3E RFTN1 NCALD SGK1 SCG3 MAB21L1 HS3ST5 TMEM47 KHDRBS2 SEMA6A PHLDA1 SOBP UBE2E1 TMEM132B CHST2 GNG4 LRRC4C SLC35F1 DNAJC1 TNKS ANKRD55 REEP1 CNTNAP2 GABRA3 IRX5 ACVR2A ARHGAP21

Column: mmc10.xlsx-Cluster0-Unnamed_6
Genes (108): GABRB1 EPCAM PTPRK METAP1D PHYHIPL MED12L NEFL PARD3B TNIK PTPRZ1 HUNK KIF16B POU2F2 KCTD8 P2RY14 DIPK2A DUSP26 FAM13C IGSF10 PLXDC2 TMEM108 GREB1L MAML2 DLC1 PRKAA2 LRRC7 FRMPD3 SP9 EPHA6 ENAH CEP19 NPM2 KITLG GABBR2 SPHKAP GRAMD1B KCNJ3 POU3F1 AK5 IL6ST SLC6A1 SRGAP1 PMEPA1 PDE1C CALB1 EPB41L4A BMPER RNF150 LIMCH1 CBLB ANO5 ELOVL4 ECEL1 GABRA2 RADX NYAP2 TENM3 SORCS1 NRG1 MEIS2 AVEN RNF175 ZFHX2 SFRP1 CNGB1 SAMD3 GABRG2 PDE8B GABRG1 DAPK1 ITGBL1 PCSK1 TET3 RRAS2 GLRA2 RNF220 FUT8 NEFM TSPAN2 PCSK5 EGFR PATJ CHRM5 ADAMTS18 CDH13 NETO1 PTCHD4 TRMT9B BICC1 GRIA1 ZNF704 GLRA3 TGFB2 GABRB2 SKAP2 FGF14 SGPP2 ELL2 FZD3 B3GAT2 TBL1X PRMT8 CASK ST18 DYNC1I1 LDB2 CAP2 RTN3

Column: mmc10.xlsx-Cluster0-Unnamed_7
Genes (73): TNFRSF21 OPRM1 MGAT5 TSPAN5 SAMD11 NR4A2 NRG3 FLRT3 FHOD3 CCDC85A SPOCK2 NCKAP5 ADARB2 RGS17 ITGB8 GAB1 GALNT2 CCDC88A LSAMP PCDH19 DDAH1 INSYN2A KHDRBS3 SLC18A2 PLCL1 FKBP14 MACROD2 ADCY8 MAP2K5 DCLK1 SHC4 SDK2 FRMPD4 RFX3 SP8 SEMA5A CARMIL1 TOP1 MTSS1 GRIK5 PLK2 GAREM1 RAB3B SHISA9 TAFA1 NPAS3 SALL3 FNBP1L FSTL5 ONECUT2 ZNF608 ID4 TMEM196 ZNF804B SSBP2 MYO16 C15orf61 SHC3 CADM2 VGF CADPS2 PPP1R17 NTRK2 IL1RAPL2 HIPK1 TMEM132D EML6 GLIS3 ST8SIA4 ARPP21 SEC11C AKAP13 KIRREL3

Column: mmc10.xlsx-Cluster0-Unnamed_8
Genes (138): SIX3 SST TSHZ1 DOK5 ICA1 MAF GPC2 DGKH PTGR3 HIBCH ATG16L1 CEMIP2 KCNH1 PHF21B SPON1 SULT4A1 GAS7 ABLIM1 BCOR KLF7 MEF2D CHST11 TRPC5 NAV2 ROBO1 NR2F2 NUCB2 PPP2R2B KCNT2 PEX5L RAP2A ITPK1 PLEKHA5 ZNF521 NSD3 RIN2 ID2 PAFAH1B1 IQCJ-SCHIP1 SPTAN1 HS3ST4 AFF2 SORCS2 MMP16 ARL15 PTPRD ZDHHC2 CAMKMT RIT2 ALK GRM8 SOCS2 CLSTN2 TMCC3 GALNTL6 SMAD9 ADRA1A C1orf21 CNTN3 SESN3 NECAB2 TENM2 ST8SIA5 ST6GAL2 TTLL7 PKP4 HECW1 UNCX RIMBP2 GPR176 CCDC148 MYT1L KCNMA1 SORBS2 RASGRF2 SYNGAP1 CNTN4 MAFB LRMDA NOL4 CDK14 RGS6 PIBF1 SLIT2 FOXP2 AP1S3 KCNK9 VPS41 AMPH QTMAN CNTN6 GRIP1 GRID1 WSCD1 NOS1AP SEMA4D CACNA2D1 CD47 EPS8 OSBPL10 PCDH10 FRMD4B CACNG8 SYNE1 ESRRG PRICKLE2 RIMKLA NDST3 NECTIN3 PDE4DIP UTRN GRM3 WLS SEMA6D CA10 SERINC5 ARID5B PSD3 RCAN2 ZNF503 EML5 FAR2 CCND2 ITGB1 PPP2R2C UNC5C NAB1 C3orf70 NLN KCNH8 PLPPR4 RAB6B DPYD ARHGAP24 IQSEC1 ST3GAL1 DLGAP1 LRFN2

Column: mmc10.xlsx-Cluster0-Unnamed_9
Genes (56): DIO3 CERS6 LRRTM4 ONECUT1 IL1RAPL1 DGKB ASAP1 GAB2 GRIK1 ASXL3 MEF2C CHML SYNPR SAMD4A DNM3 FLRT2 SSTR2 ONECUT3 CPNE4 FGF12 MAP3K1 PCDH7 B3GALT2 SYT16 LIN7A BACH2 UNC13C MANBA RIPOR2 GRM5 MAST4 TRPS1 CLVS1 NEBL MGAT4C PRR16 MARK1 CELF2 GRID2 RASD1 RND3 ZEB1 BACH1 SLC5A3 CSRNP3 ZFHX4 RYR3 R3HDM1 PIK3R3 ZC3H12C TENM1 RALYL NGEF CRTAC1 KCNK3 HDAC9

Column: mmc10.xlsx-Cluster0-Unnamed_10
Genes (1168): ATP5PF USP25 MRPL33 GTF3A DPY19L3 PDE6B TBCB MICOS13 EHMT1 ATP6V0D1 PHPT1 FTL NDUFB7 BTBD9 DDX24 SUN1 BCL2L14 ATP5MF RBM6 NDUFA2 EXOC6 PALS1 GTF2A2 MARCKS IMP3 HMBOX1 DPYSL3 VBP1 VTI1B JAM3 SMG1 ANAPC11 MRPL57 COX5A CYB5A MGAT5B TLE5 PBDC1 ADCY9 MZT2A PHB1 PAM16 PDSS2 MRPL34 SPPL3 MAP1B CBX5 GAMT RHBDD2 NDUFA8 DENND4A DNAJC4 UBR5 ROCK1 RIC3 CEP95 PET100 PCBP1 SCAND1 MMADHC PSMD4 EIF5B ATP5PD YWHAE CTNNA2 RNF130 ATP5PB JAZF1 UTP11 ANAPC13 TCEA1 FILIP1L SH3BGRL GLG1 TUBB GABARAP ARID2 TPGS2 DENND5A MRPL21 ABCA3 DPY30 FBLL1 PSMA4 SENP5 ZNF428 OMG BRK1 STIP1 WDFY2 PDE5A TCEAL3 CBX1 ACER3 DYNC1I2 PSMB7 CEP15 GPX4 PCNX1 GRB2 NACA ZNF580 ACP1 MKLN1 SPDYE5 VDAC2 COX6A1 MRPL47 CALM1 BIRC6 MYL6B CCDC34 RPAP3 PPP6R3 MCRIP1 RPRD2 RFX4 LSM3 CCDC28B C19orf53 G3BP2 MRPL20 NDUFA3 HMGN3 TMEM14C SUMF1 DNAJB6 SHPRH STUB1 TUT4 KLC1 BLOC1S2 ATP5MC1 ENO2 LHFPL4 TMEM14A IGF2BP2 SSU72 CLEC16A CPSF6 PLPPR3 ZNF407 TAF9 RAF1 CACNA1C TMSB4X KRT10 SMDT1 NAV3 SPEN PDCD2 HSP90AB1 TMEM183A UQCRFS1 MYG1 NDUFB4 WASF1 OAZ1 HIVEP3 COX14 RAPGEF6 FAM89B TTN NDUFB9 TTC14 RIMS2 FOXJ3 CENPX MZT2B MED27 HDAC8 NAA10 AKIRIN2 SSBP1 TUBGCP3 MRPL28 ISOC2 THY1 CDK13 OSGEP ZC3H15 DCLRE1C MRPS24 RBMX NT5C3B GTF3C6 NDUFA13 AOPEP MACROH2A1 COMMD9 DRAP1 AP2M1 WDR7 SET POLR3GL HSBP1 NDUFA12 SELENOH LMBRD1 BEX4 COXFA4 TXNRD1 TRAPPC1 MRPS15 TALDO1 NFASC COX5B ATP5MC3 MBTPS1 MFAP1 DDA1 MAPT CCDC184 RAB3A WDR83OS UBE3A CBFA2T2 VPS28 UPP2 PIP4P2 ANKRD17 SIPA1L3 NDUFB1 GADD45GIP1 RBM8A HIGD2A DYNC2H1 FTH1 ARL6IP5 MRAS TRIT1 MYL6 SNRPE SNX6 SH3BGRL3 FAM217B AKAP6 UBE2S PKD2 ZNF76 NDUFB8 NREP TMEM131 MEAF6 C18orf32 EID2 ELOC ZNF536 NBPF12 HNRNPDL CHCHD5 CUTA CHUK PPIB APRT ATL2 PKIA COX4I1 CLIP3 BMPR2 POU2F1 ATP6V1G2 SEC61B UBL5 VAPA WWOX ATP6V0E2 PDE7A SMIM26 ARPC1A NDUFA5 NOP10 H2AZ1 HP1BP3 PAXX IL3RA FTO PNMA2 SOS1 UBE2O HSPA8 RAI1 RAB14 MLLT10 C12orf75 GCSH POLR2J GAPDH ATP5IF1 BTD KIAA1328 HIKESHI FRMD5 TOMM7 SMIM18 SYF2 ABHD14A DBI GNG10 NDUFA1 HNRNPAB KIAA0408 HINT1 PPP1R9A VPS53 DOCK3 RNF7 SPCS1 CRIP2 CCDC85B MGST3 ICA1L GUK1 EEF1B2 DCXR APC2 PSMB10 UQCR10 ZNHIT1 KIF1B YTHDC2 ZBED11 GDI1 PTMA R3HDM2 COP1 TRMT11 ALMS1 NUDT14 TMEM240 ARL6IP4 NOSIP COMMD6 KIF2A KDM4C SUMO1 SRSF9 RFK TRAPPC4 PA2G4 ZFAND5 CLTA VDAC3 ATP5MG NAA25 CACYBP LY6H MAPK8 TBC1D32 PSMA7 MARCHF6 GABARAPL2 DIP2C SH3D19 ZBTB11 LSM10 PI4KA STMP1 ARMH3 SNCB TMEM126A ATP5MC2 FRG1 PDE8A HSP90B1 ARF6 HMGN2 BMPR1A NDUFV2 RNASEK FDFT1 DDX1 NDUFB11 DMAC1 SCOC AP1S1 CISD2 DYNLL1 USP34 GARNL3 RSRC2 COMTD1 SEPTIN3 SOD1 UNC13A UNC79 PDXDC1 MAP1A MRPL36 NDUFA11 SBF2 RNF187 TVP23C OST4 SOCS7 HSD11B1L BAALC UQCRH TTC8 TRIR MEIS1 DNAAF9 MICAL3 ANKRD46 BRAF ATOX1 DST CFAP36 IDS TUFM NUMB METTL25 WRN NUCKS1 PTK2 FEZ1 EEF1E1 KATNIP SRP14 YBX1 DENND1A ATP6V1D SLC25A23 POGZ ZCRB1 ANKRD36B YPEL3 EIF1B FOXN3 OBI1 PSIP1 BRD3 NUP210L ISYNA1 ARL17B PDGFA POP7 SMYD3 H1-10 OSBPL9 ZSWIM6 NEDD8 ABCB1 MRPS21 TMEM178B ZNF551 TUBA1B ATP5PO RAB28 VMA21 LCOR CDRT4 COX6C BANF1 SNRNP25 ABLIM2 GGCT ADK HNRNPD PRDX3 ARL2 GPATCH8 ATRN DPH3 FXYD7 COX7A2L ZC2HC1A RPTOR RPAIN FIS1 ACTB VPS29 CCT5 ATP5MJ UBR1 TBC1D5 GPSM2 RBX1 MRFAP1 FAM193A ADGRL2 ARHGAP17 DDX5 TNRC6C HNRNPA0 FCHSD2 ARL8A MLLT11 ZNF593 L3MBTL1 ACAP2 XPO7 NAP1L5 DYRK1A IGF1R UGGT2 UQCR11 RABGAP1L CAMTA1 PPFIA2 JTB CTXN1 SLIRP TNRC6A GAP43 LRRC26 UROS GHITM PPDPF ADRM1 LSM1 NDUFS6 RPP21 LARP4B GNG3 IP6K1 KRAS SMS BOLA3 FYTTD1 PCCA CHD2 SHANK1 MAZ KIAA1958 LAMTOR4 COPS6 EHBP1 UBE3C DYNLRB1 HSP90AA1 LDHB TUBA1A MACF1 SETD2 HPF1 HERC1 NAP1L2 ANKRD36 COX17 POMP GNB2 HDDC2 CNOT2 ATP6V1G1 ARMCX4 PPP1R1A ARPC5 ARPC5L PEBP1 CCDC90B CCDC124 RNF181 LY6E DISP1 PAFAH1B3 PCBD1 ITCH NMT1 MDP1 AGO3 BTRC SMARCE1 NUP160 SNRPC NCOR1 ATP6V1E1 PRDX1 TTC17 SPDYE3 PLXNA2 NDUFA6 PPP1R12B STAT5B STAG1 SCGB2B2 FBXL15 UBR3 HNRNPK ZNF713 PSMC5 EID1 COPS9 FSCN1 PFDN2 ISCU YWHAB SUB1 MRPL51 GTF2H5 MCRIP2 NUDT3 SMIM29 MRPL40 PDCD5 ANKUB1 DSCAM NME2 NDUFA7 NAA38 INA CLTB ENDOG THOC7 SERP2 C1orf122 RNF5 FAM227A WDR20 UBR4 TRIO TSPYL4 ERH FKBP8 TRAPPC2L ZNF382 CHCHD1 VEGFB TTC7A MED13L UFC1 FKBP1B ZFAND3 HMGA1 DYNLT3 TCEAL8 ASXL1 VPS13C FIBP STXBP4 MIEN1 UCHL1 RASA1 BAD ATP9B MAP3K2 TFCP2 CFL1 PGLS ZNF91 PFDN5 UQCRC1 ATXN7L3B LARP7 MOCS2 GPR137C HOOK2 CORO1C BZW1 MDH1 ARPP19 ZNF609 TUBB2B FAF1 PNMA1 GSTM3 RANBP1 UBE2V2 WDR70 CCDC25 VDAC1 PUM2 AK1 CNIH2 ATP5F1C HSPE1 CDKAL1 TIMM13 EIF3J PDCD6 CNTRL NSG1 CHMP5 PDXP ACACA TUBB3 ATP5MK METTL5 CNBP CALM2 MRTFA TRPC4AP CCT3 NGRN SEZ6L2 FKBP3 FNDC10 ARPC3 MTRF1L KIAA1586 RANBP6 TMCC1 MRPS6 NAP1L3 SELENOW COX6B1 CDK5 DYNLL2 AMZ1 RAB5IF PPM1B ARNT RWDD1 NDUFB3 FLOT1 NDUFAB1 VMP1 TTC21B IK MORF4L1 C11orf58 NBDY CHCHD10 SYT14 TCEA2 DDT PRDX2 C1QBP ZNHIT3 RAB4A PKM TXNDC17 INAFM1 WDFY3 PARK7 RTL8C MYL12B SEC61G NDUFAF3 DNAJC19 MRPL27 TMEM120B FABP5 PSMD10 CIAO2B SSNA1 ANK2 XKR4 TTC28 CNOT7 PTGES3 PRDX5 TMTC2 AMMECR1 UBAP1 AKR1B1 PFN2 VEZT CCNY SETD5 DNAJA1 AKT3 SF3B6 PEG10 PPP1R2 KMT2C RERE NDUFB10 MBOAT2 EIF5A SKP1 PYURF SYN1 TMEM160 FAM168A IDI1 TAF11 ALKBH7 MAST2 BEX5 MORN4 CFDP1 KLHL22 TERF2IP TET2 KANSL1 UBA52 STMN2 EXT2 GSK3B SLC25A11 CDIN1 CDKN2D SLC25A5 NF1 PHKB ARL3 PCNX2 MRPL52 TCEAL4 HMGB3 PPIA PPP1CA SBDS RAC3 BEX1 SF3B5 DNAJC8 TMSB10 KIFAP3 RAB27B C8orf33 YWHAZ LAMTOR2 TRRAP CEND1 C5orf24 PNRC1 SNRPD2 ENHO FOCAD ST13 MNAT1 SUMO3 PDAP1 FSIP2 ROMO1 CETN2 FAM120B CACNA1B TUBB2A TXN AP2S1 DEF8 COA8 SLC60A2 TIMM9 METAP2 PGAM1 TIMM10 UBE2G1 PRMT1 AGAP1 HSPD1 ITGAE IGSF1 LAGE3 NDUFS5 TSTD1 SLIT1 FAM204A GNAI1 MRPS17 NDUFS3 EDF1 CUX1 POLR2F MYO6 SKI TRAPPC9 NDUFB6 PHLPP1 MICOS10 PTMS SNRPB2 C2orf80 ATP6V1F EIF4A1 ATP6V0C SURF2 TOMM6 COMMD3 SLC4A7 PKD2L2 STMN1 LSM4 WBP2 ARPC2 COX7B NSD2 MRPS18C ABCG1 DIP2B BASP1 COX7C MRPL41 MCUR1 TIMM8B ATXN7 MMD SAMD4B DTNA CERS5 DCP1A DCLK2 FAM32A CLASP2 PSMB6 PTPRS ATAD2B TBCA BEX3 NHP2 NR2F6 HRAS NRBF2 NDRG4 UBE2L6 SLC25A4 NAP1L1 ROGDI FAU H3-3A SNRPG NDUFB5 CSTB SLC10A7 ALAS1 ARF3 FNIP1 UQCC2 ATP9A RAC1 RASA2 CBX3 DSTN C1QTNF4 PIP5K1A FAM229B GBF1 SAMD1 FRMD4A MYO1D NDUFC1 COPRS SERF2 UBB CHURC1 NDUFS7 SERBP1 ATP5F1E MIF ITFG1 SNRNP27 SUCLG1 THRA PPCDC HCFC1R1 GCHFR TCAF1 METTL26 LRBA SUMO2 BAG1 NBPF15 PPP1R14B MRPL12 ZZEF1 CAMK2N2 NUDC MLH1 ALDOC LSM7 UQCRQ PHLDA3 GLRX5 MAML1 TENT2 FBXO11 BEX2 CDC42 ZDHHC20 USP15 DUT POLR2L NENF MARCKSL1 PODXL2 SMAP1 UBXN1 PSMA2 AP2B1 CEP350 CCDC167 NDUFS8 GLOD4 DNAJA2 WWP2 MTPN TOMM22 ANP32A TRPC1 MRPL14 PIN1 PTOV1 NAA20 TUBB4B ZC4H2 TMA7 ACTR2 LAMTOR5 CRTC1 AMBRA1 NUTF2 TPM3 AASDHPPT SNX3 STX5 MAU2 NSA2 NDUFC2 NDUFB2 KIF3A BBLN CALM3 TUBB4A MOGS ARLN DNAH14 TMSB15A ELOB TPI1 EEF1A1 TJP1 YWHAH EPG5 ATP5ME ENY2 AKR1C2 BCAS3 TIMM17B SVBP DYM EXOC6B BTF3L4 DCTN3 ASH1L BNIP3 COA3 RAN AUH MTCH1 STMN3 CDC42BPA COX8A NBAS ENO1 NME1 SRP9 JMJD1C REX1BD PAIP2 CCT2 MAP4K3 RNF208 EIF4G2 PSMB3 DNAJB1 EXOC4 SPIRE1 ERC1 RAB11B HMGB1 CKB COX20 CD320 EEF1A2 TTC7B EIF4A2 NUCLEOLIN TCEAL2 SCMH1 ARB2A TENM4 COX7A2 PFDN6 NPM1 RRAGA RNGTT DTD1 UQCC6 JPT1 SNRK XKR6 SREBF2 NTMT1 SRI BBS9 FBXL17 HNRNPH2 FMC1 LGALSL LEMD3 SMIM10L1 ACTG1 NDUFAF8 CREG2 ABTB3 ANKHD1 KDM2A HECTD4 PRKN MAP1LC3A SHOC1 CALY TACC2 SRSF3 DPYSL2 ATMIN MED15 CDV3 COX16 PTRH2 TRAPPC5 CISD1 ZNF771 VTI1A ATP5F1D FBXL2 SEPTIN7 TSC22D3 ARF5 MPLKIP RTN1 MRPS33 UQCRB RNF213 MAP4K5 PFDN4 PCSK1N UBE2M MRPS34 NAPB NICOL1 POLR2I TLN1 CHMP2A NOL7 SSB VAT1 FKBP4 PFN1 YWHAG TENT4A KGD4 MEA1 HTT SELENOK RANBP17 CWC15 MAGED1 TSPAN13 RUVBL2 ATP6V1C1 CRLF3 TTC9B BCL7A DLG1 NTHL1 ZNF814 YWHAQ BLOC1S1 GSPT2 NRF1 SAP18 SNRPD1 ATG7 R3HCC1 WSB1 TIMM17A UBAC2 RBM17 ADH5 POLR2K C2CD5 ZMAT2 CLASP1 DYNLT1
